Paper: PMC7318784
Source: Rummagene, which extracts columns of genes from supplementary tables. Genes are given as human symbols even where the study used another organism, and not in the table's order.

Column: NIHMS1537678-supplement-1537678_SuppTables1_6.xlsx-Supplementary_Table_3b-Supplementary_Table_3b_CITE-Seq_Antibodies_used_in_this_study
Caption: analyses from a total of 46 prospectively enrolled patients undergoing carotid endarterectomy (Extended Fig.1a-c, **Supplementary Table 1a**)
Genes (15): NCAM1, CD24, SELL, THBD, CD19, CEACAM8, IL3RA, CD27, MRC1, CD8A, CD4, CD14, CD33, FCGR1A, CD38

Column: NIHMS1537678-supplement-1537678_SuppTables1_6.xlsx-Supplementary_Table_3c-Supplementary_Table_3c_CyTOF_antibodies_used_for_Cohort_1
Caption: analyses from a total of 46 prospectively enrolled patients undergoing carotid endarterectomy (Extended Fig.1a-c, **Supplementary Table 1a**)
Genes (21): KLRB1, CD4, CD19, THBD, CD33, NCAM1, CD8A, CD27, CD14, IL3RA, CEACAM8, MRC1, CD163, ITGB3, CCR7, CX3CR1, IL7R, CD86, FCGR1A, PTPRC, CD24

Column: NIHMS1537678-supplement-1537678_SuppTables1_6.xlsx-Supplementary_Table_3d-Supplementary_Table_3d_CyTOF_antibodies_used_for_Cohort_2
Caption: analyses from a total of 46 prospectively enrolled patients undergoing carotid endarterectomy (Extended Fig.1a-c, **Supplementary Table 1a**)
Genes (25): CXCR5, CD4, CD19, FCGR1A, CCR4, CD69, IL7R, CXCR3, MRC1, CCR7, CCR5, CD28, IL3RA, CD14, NCAM1, CD8A, B3GAT1, CCR6, CEACAM8, DPP4, ICOS, CD27, PTPRC, ITGAE, CD38

Column: NIHMS1537678-supplement-1537678_SuppTables1_6.xlsx-Supplementary_Table_5a-Supplementary_Table_5a_Top_500_Differentially_Expressed_Genes_DEGs_in_all_T_cells
Caption: analyses from a total of 46 prospectively enrolled patients undergoing carotid endarterectomy (Extended Fig.1a-c, **Supplementary Table 1a**)
Genes (470): IMPDH2, LETMD1, IL2RB, IL6R, ARHGAP45, SKP1, VAMP2, PDCD2, RHOH, LGALS1, HNRNPK, LDLRAP1, HNRNPA0, NDUFS5, UQCRB, CCL4, PIK3IP1, GPRIN3, EIF2S3, ITM2B, NKG7, JUN, FOSB, UBA2, DNAJA2, HDAC2, HSPA8, HLA-DMA, OLA1, EIF1, FHIT, SLC38A2, LYRM4, VDAC2, RAB4A, CD58, CCND3, SRSF7, EIF3K, HMGA1, RNF19A, CHI3L2, CD37, PRF1, PABPC1, XRCC5, BEX3, CCR7, CNIH1, CD8B, RSL1D1, PPP1R10, H3-3B, SUMO2, TOMM7, PKM, HLA-A, N4BP2L2, CD69, TKT, OCIAD1, RGS1, HOPX, LAPTM5, LIMD2, C1orf162, ARAP2, TXN, PCBP1, ATP5PO, FBLN5, USP10, TXNIP, NANS, VBP1, NCF1, BIN1, APMAP, TSC22D3, FBL, NACA2, UBB, LEF1, GLIPR2, CTDSP2, PRKCA, C9orf78, CCT8, MGAT4A, ITM2C, TIMM9, ARPC5, FYB1, GZMA, AHNAK, DNAJC1, SMIM26, NOA1, AQP3, TMSB4X, GZMB, CFLAR, CCL3L3, LYST, TIGIT, MORF4L1, MATK, DAP3, CCT4, EIF3M, CMC1, RHOC, FAU, SLA, CD74, COMMD6, TCEA3, GAPDH, B2M, EIF4B, SH2D1A, SNRPN, APEX1, ARID5A, NFKBIZ, ABHD14B, ACTR3, PYHIN1, ZFP36, NACA, MAPK1, HLA-DQB1, SH3BGRL3, FCER1G, FXYD5, PLEKHB1, ATP5F1A, RSL24D1, PREX1, RNF213, TOMM20, PIM1, HTATSF1, SERP1, HMGN1, ABI3, ZNF277, S100A4, UBXN1, CFAP36, PCMTD2, PPP2R5C, DCK, CD55, BTF3, GZMK, PPP6C, TLE5, MAT2B, NCOR2, OXA1L, ANXA2, LTB, FXR1, CD53, SPART, IFI16, PNRC2, SELL, ARMH1, ATP2B4, UQCRH, NOB1, TOB1, ZFP36L2, GLIPR1, FKBP2, APOBEC3G, CCNG1, CD40LG, LYAR, CLEC2B, IL32, BEX2, SARAF, MKRN1, TRABD2A, TRAF3IP3, KLRG1, C12orf75, CALM3, CASP8, GADD45B, PPIB, CD3E, PRDM1, ZEB2, CCL3, SRP9, REL, TUBB4B, EIF3G, COX7A2L, GIMAP2, KLRF1, PMAIP1, HSPB1, COX4I1, ADTRP, SLFN5, NDUFB5, HBS1L, TTC19, AP2M1, YEATS4, EOMES, KLRB1, CSGALNACT1, HLA-DRB1, ALOX5AP, CLNS1A, SOD1, HNRNPA1, SUSD3, HADHA, RUNX3, PNRC1, HNRNPM, FOS, CXCR3, PRDX6, EEF1D, PSIP1, CLIC3, RNASET2, CMPK1, MAL, EPHX2, PAXX, SRSF5, CD48, GPX4, RNASEH2B, BNIP3, HLA-DQA1, LCP1, ACTN1, PILRB, ZFAND1, NBEAL1, PSMB9, COX7C, RACK1, SERINC5, UBA52, SNRPD2, EIF4A2, CEBPD, CD8A, EMB, CD99, PABPC4, HLA-DPB1, ZNF90, PEBP1, C1QBP, TMSB10, ANP32B, KLF3, APOBEC3C, IDS, ATP5MC2, PFDN5, FKBP5, SAT1, KARS1, PRDX2, MIDN, CCT2, GPR171, TIPIN, GPSM3, LEPROTL1, ATP6V0E2, FLT3LG, ATP5MG, TCF7, BCL2, CD63, ANXA11, UBQLN2, HLA-DMB, CNBP, ALKBH7, MRFAP1, MX2, BTG1, TAGAP, ATP6V1G1, ST13, ERGIC3, NSMCE1, MYC, LCK, HCST, CD2, EIF5A, PPP1R14B, PTPN7, LAG3, EEF2, CHST12, PTGES3, TSHZ2, ATP5PB, SMDT1, NSD3, UBE2D3, CKLF, DDX5, EIF3L, EVI2A, FOXP1, CCL5, TPT1, KLF2, SATB1, PLEKHF1, SAMSN1, PSMB3, EIF3F, PPP1R15A, RGCC, ATIC, CCNI, SAMD3, LDHB, CD27, SLC40A1, HLA-DRB5, LTA4H, CTSW, HSPD1, TMEM123, SRSF8, EIF3D, NOSIP, SPINT2, SH3YL1, LBH, VPS51, DUSP2, RAN, XCL1, STMN3, NPM1, NKTR, CAMLG, APRT, STOM, S100A11, HINT1, CYBA, MARCKSL1, DPH5, ZFYVE28, RTRAF, PPA1, SH2D2A, CD44, TCEA1, KLRD1, MCUB, GSTP1, ERN1, XCL2, UBE2D2, EGLN2, SKIL, LGALS3, HSP90AB1, SEC61B, GZMM, SESN3, PDCD1, USP8, HSD17B11, FYN, SBNO1, RAC2, ACTN4, RCAN3, EIF3E, RBMX, TSN, ODF2L, TYROBP, CCT3, GUK1, HLA-DPA1, PTMA, EIF2A, RRS1, CXCR6, PLAC8, IFNGR1, C1orf21, AKNA, IL6ST, F2R, IRF1, DDX17, GNG2, IER2, YBX1, SERBP1, CD3G, EIF3H, CCNL1, MAPRE1, RASA3, EVI2B, AK5, CHMP7, PLAAT3, AOAH, HSPA1B, NSA2, ANXA1, SRGN, HLA-DRA, GZMH, CTSC, SLC25A6, PARP8, POLR1D, RAB27A, CD160, NDFIP1, ERP29, SSR2, CLIC1, IGBP1, ADSL, PTGDR, CSDE1, GNLY, ANKRD55, MFNG, RGS10, NAP1L1, ADD3, PRIM1, GDI2, ID2, PPT1, NOP53, EEF1B2, PPP1R2, RIPOR2, TC2N, CAMK4, UQCRFS1, MYO1F, EEF1A1, CST7, RASGRP2, ATP1A1, CCL4L2, BEX4

Column: NIHMS1537678-supplement-1537678_SuppTables1_6.xlsx-Supplementary_Table_5b-Supplementary_Table_5b_Top_500_Differentially_Expressed_Genes_DEGs_in_CD8_T_cells
Caption: analyses from a total of 46 prospectively enrolled patients undergoing carotid endarterectomy (Extended Fig.1a-c, **Supplementary Table 1a**)
Genes (474): ITGA4, AOAH, ZFP36L2, RGS1, NOP10, EEIG1, TUBGCP4, RGS10, PSIP1, PAXBP1, NDFIP1, ATG2A, LUC7L3, SLFN5, PPM1G, MXD4, SSR2, UBC, TPRG1, TLE5, STOML2, CALM1, VBP1, TUBB4B, NCOA2, EIF3L, EIF3E, TXNIP, HNRNPH1, GPR171, ATIC, PDCD1, APRT, UQCRFS1, CCT4, RRBP1, CAMLG, IFNGR1, NDUFC1, CD52, HADHA, GADD45B, SERPINB1, PLAC8, HMGB2, ACTB, PLEKHM2, TCEA1, PILRB, NABP1, ARID5A, MED31, SIKE1, GTF2I, SLC25A6, ANKRD49, ASH1L, SMCHD1, CCDC167, G3BP2, BIN1, S100B, HSPA1B, NEDD9, ARLN, PSMD7, KLRG1, SMG1, TOMM7, PRR13, PPP1R14B, PPIH, KLHL20, RIPOR2, ANKRD36B, GNAS, VIM, FYN, C1orf162, HCST, LAG3, ANP32B, ACTR3, MSC, SRP9, PCBP2, TKT, IGBP1, CST7, PMAIP1, GZMA, PTPN6, IFT25, HSPA1A, H3-3A, FCER1G, DOCK8, ARPC1B, RNF170, PPP1R10, POLR1D, EIF2S3, OLA1, PIM1, RGCC, LDHB, ODF2L, ARL4A, DHRS3, BTN3A1, COX4I1, ATF7IP, FGFBP2, TIGIT, NACA, TRAF5, LITAF, ANXA6, ST3GAL1, CCDC85B, EIF4A2, SCAMP2, SAMSN1, SOD1, APEX1, HSPA8, AIRIM, UBE2D2, SUMO2, TTC14, SLA, GLIPR2, SHISA5, BRD2, EPHA1, SELL, ARPC5, DNAJA2, LLGL2, PSMC5, SLAMF7, CCR7, TBC1D1, EGLN2, TCEAL8, NFATC2, CPNE7, JOSD2, ZFAND1, N4BP2L2, KLF2, HLA-DRB1, TNFRSF18, BLTP1, HLA-DQB1, OGT, SH3BGRL3, HTATSF1, FABP5, LDLRAP1, CCT8, LMNA, HMGN1, TAP1, LSM14A, HSPB1, MAPK1, JUN, XCL2, EEF1A1, RASGRP2, ZFP36L1, RUNX3, PYHIN1, DIP2A, PDE7A, CD3G, PARP8, CD48, PTGDR, CCNL2, IER2, PLEKHF1, CHD2, EEF2, CD99, SERINC5, SERBP1, DDX17, MYG1, ACTG1, ITM2C, CLEC2B, SKP1, HLA-DMA, RTRAF, PEBP1, STK4, SRGN, UBXN1, APOBEC3D, LPIN1, CD53, TMSB4X, CCT3, VAMP5, YPEL1, HLA-A, SPON2, PLP2, LCK, SMARCE1, TARS3, CKLF, IDS, ANXA1, IRF1, UBQLN2, DRAM2, TM9SF3, SLC25A3, NAP1L1, FOXP1, BTF3, UBA52, TUFM, DHX29, CNBP, ENO1, JUNB, WBP4, SNRPE, CD69, UBE2D3, FOSB, AP1G1, ZNF276, EIF5A, EIF4B, DKK3, MYC, CALM3, CSDE1, CCT7, MLLT10, SRSF5, OFD1, RSL1D1, KLRB1, EIF3D, GHITM, BEX4, RSL24D1, HIPK1, CYTH1, ALKBH7, CFLAR, SLC25A45, WASHC1, HLA-DMB, HSPA14, TRABD2A, EIF4EBP1, APOBEC3G, RASA2, BTN3A2, KDM6B, RACK1, NBEAL1, CTSH, EIF3M, ST13, ST6GALNAC6, XCL1, SRSF7, CCT2, ATP5PO, GAN, ANTKMT, SARAF, HINT1, CD7, RAB11FIP4, S1PR4, CXCR3, EIF3K, CCDC57, SKIL, NHERF1, ERP29, CXCR6, GLO1, NKTR, HLA-DRA, UFC1, GRK2, FKBP5, QKI, ACTN1, FAM133B, HNRNPM, HIP1, CTCF, ATP5F1B, PAXX, SDHA, MCTP2, C1QBP, NEMF, CEBPD, YBX1, TSC22D3, SLC7A5, PPA1, NBR1, NOP53, TOB1, ICAM3, HSPD1, USP8, CCNG1, SLC39A10, PLEKHO1, AKAP9, TIA1, FOS, UQCRB, SBNO1, PRKCA, CD37, SNX2, PLEC, TIMM9, PCF11, CCL3L3, CCL5, ARAP2, SLC38A2, KLRD1, H3-3B, PABPC1, WIPF1, H2AZ2, TBCD, LEF1, DCTN2, BTG1, SYTL3, NACA2, ZNF90, RAN, TNFSF14, CD44, CCL4L2, TYROBP, EIF3A, ADCY7, EIF3G, PRDX2, EOMES, REL, TPT1, GNG2, AP2M1, TMIGD2, PTGER2, RAB4A, LAT, NHP2, EIF3H, ERN1, HIGD2A, ZFYVE28, ADD3, TAPBP, EPS15, WDR1, TMEM123, ACTN4, NOB1, ATP5MG, FBL, RHOH, CD8B, PSMA6, PRKAR1A, HLA-DPA1, NELL2, STK24, ANP32E, ATP6V1G1, ASIC4, TRAF3IP3, SIRAL2, ATP5F1A, CNOT6L, TTF1, DCK, CWF19L2, GTF3A, HNRNPA0, IFI16, CCNI, CAP1, CDK9, PLAAT3, FLT3LG, NSA2, RBM25, ADHFE1, UQCRH, LTB, NOSIP, EIF3F, DAP3, NPM1, PTPN7, CCL4, IFITM2, RASSF5, GZMK, UXT, CD55, PREX1, GGNBP2, HSP90AB1, GPSM3, LGALS3, MBNL1, HLA-DRB5, BRK1, ACAP1, TCF7, HNRNPA1, HLA-DQA1, FKBP3, ZMAT1, PPA2, MACROH2A1, EEF1B2, ARMH1, S100A11, GPRIN3, STAT4, RAB33A, CD74, ATP5MC2, B2M, LIMD2, FUS, ARPC5L, CCNL1, SAFB, CMPK1, LAPTM5, OXA1L, PFDN5, SMDT1, CD2, NDUFA8, ALOX5AP, AMZ2, DUSP4, EEF1D, HLA-DPB1, ERGIC3, SCAPER, CAPZB, RASA1, MYO1F, C16orf54, MZT2B, ARHGAP45, CLNS1A

Column: NIHMS1537678-supplement-1537678_SuppTables1_6.xlsx-Supplementary_Table_5c-Supplementary_Table_5c_Top_500_Differentially_Expressed_Genes_DEGs_in_CD4_T_cells
Caption: analyses from a total of 46 prospectively enrolled patients undergoing carotid endarterectomy (Extended Fig.1a-c, **Supplementary Table 1a**)
Genes (469): FCER1G, ACTB, ARMH1, SMDT1, MFF, SLF1, LYRM9, DMAC1, MAP7D1, TOB1, ZC3H15, HNRNPK, PFN1, VPS35, CD55, IER2, MARCKSL1, NOSIP, CKLF, SERP1, VBP1, PMAIP1, SELL, GDI2, IFI16, TSN, SRSF7, NDUFAF4, RSL24D1, EIF3L, EVI2A, CAPG, EXOSC6, HSP90AB1, S100A11, TPM4, RAN, CCND3, ANXA1, INTS10, RUVBL1, SLC40A1, RBPJ, EIF3K, NACA2, HNRNPDL, CD74, DKC1, BEX4, CACYBP, ARHGAP5, TIMM9, KLF2, STMN3, ISCU, HDAC2, MOAP1, DDX1, RBMX, STING1, STOM, CCNH, DDX17, APEX1, CD69, CXCR3, BCL2, EIF2D, RASGRP2, GIMAP2, SLC25A6, NMD3, PRPF6, FOSB, FHIT, ZBED11, TLE5, HOPX, TCF7, NCOR2, PCBP1, IL6ST, NPM1, CDC37L1, LDLRAP1, HSPA1A, EIF3H, FXR1, SH3YL1, PIAS1, ZNF277, CD99, ODF2L, COX7C, TRABD2A, SH2D2A, TTC19, HCST, GPX4, SAMSN1, PLEKHA1, APOBEC3G, DCK, PCMTD2, ATP6V1G1, TRAF3IP3, VDAC2, CNIH1, HINT1, GZMK, FKBP4, CD53, RTF2, UBQLN2, ADAM8, ERP29, TMEM243, LDHB, TNFRSF18, FKBP5, UBA52, ZFAND1, TCEA3, PPP1R15A, OAZ2, PCNP, DNAJA2, HLA-DRB5, CMC1, UIMC1, OPTN, EIF2S3, NUCB2, GPR171, ATP5MC2, LDHA, CCL4L2, STAT3, CD3G, CYBA, PKM, GSTP1, TCEA1, UROS, NCF1, PRDX6, AKAP7, LEF1, ECI2, FOS, GPRIN3, LCK, HSPA1B, ANKRD55, HLA-DPB1, YEATS4, RSAD1, MAX, VPS51, ALKBH7, VDAC3, LAPTM5, SRP9, CD27, ATP5MG, PIK3IP1, GPSM3, SRGN, ZC3H14, GZMH, YBX1, KLRD1, FXYD5, AKAP13, UBA2, FAU, GID8, LETMD1, MAL, HLA-DRB1, ACTN1, CFLAR, PABPC4, OCIAD1, NINJ1, EIF4H, PRR13, LIMD2, SNRPN, LSM5, NDFIP1, CCL5, LEPROTL1, FBLN5, IL32, GLO1, SAE1, TOMM7, ABHD14B, SH3BGRL3, EEF2, NBEAL1, NKTR, GIMAP4, MAPRE1, SOD1, DPH5, LGALS1, RSL1D1, RHOH, OLA1, S100A6, EEF1A1, TOMM20, GGCT, GZMA, HTATIP2, DDT, HTATSF1, PLAC8, ZNF148, PSIP1, PQBP1, EIF1AX, BEX2, VAMP2, BTG1, ERN1, ANXA2, PNRC2, SPART, POLR1D, CHMP7, PRIM1, PTMA, THAP11, COX7A2L, KLRB1, ANXA11, HADHA, ACTN4, IARS2, NSA2, SC5D, ASNSD1, TMSB4X, TSC22D3, SMU1, PDCD1, CCNI, USP10, PTPN7, LTA4H, RHOC, EIF3D, B2M, MFNG, ATP1A1, EIF1, PNRC1, CAPN1, ICAM2, SRSF8, ZFP36, MKNK2, IPCEF1, EEF1B2, AK5, LRRC8B, HLA-DQB1, PRKCA, TIPIN, ARHGAP45, SLC38A2, EIF3M, CDK5R1, LYRM4, LBH, BEX3, EEF1AKMT2, AHNAK, EMB, CAMLG, UBE2D2, PPP1R2, HSPA8, LTB, LYAR, CD3E, EIF4A2, NAP1L1, TATDN1, CCL4, IDS, HNRNPA1, MYC, PTPMT1, RGS1, DDX5, ST13, ADTRP, ANP32B, CST7, UQCRB, CASP8, CIAPIN1, DUSP2, ICA1L, EVI2B, SERBP1, DEDD2, KIF2A, PEBP1, MGAT4A, ORC4, HMCES, TMEM42, HLA-DQA1, SYNE2, PPP6C, TMEM123, C20orf204, SBNO1, C11orf58, TPT1, CLIC3, CCR7, SSR2, ERGIC3, PYURF, EPHX2, UQCRFS1, MCUB, RAB2A, AIMP1, PPT1, TUBGCP2, BIN1, CD7, HNRNPA0, S100A10, BTF3, TSPYL1, CHI3L2, RNF145, CCT8, LRRC47, XRCC6, NANS, RGS10, MAT2B, C12orf57, NOA1, CD2, CLIC1, ZNF90, SSRP1, SSBP4, COX4I1, PYHIN1, PFDN5, SRSF5, SMIM26, ATP6V0E2, CD37, MATK, EIF2A, CD63, KLRF1, C1QBP, MORF4L1, IL2RB, EEF1D, PTGES3, CAT, ARID5A, CTDSP2, PDCD2, BIN2, C9orf78, CCT2, UBXN1, XCL1, RAP1A, TYMP, CCNG1, RACK1, ATP5PO, RNF213, TXN, EIF3G, FLT3LG, MX2, TBPL1, HLA-DPA1, CNBP, COMMD6, ATP5F1A, TMEM263, SUN2, MYO1F, CHST12, GNLY, PTPN4, ALOX5AP, CMPK1, SART1, NSMCE3, KHDRBS1, RASA3, HSD17B11, SARAF, EIF3F, HSBP1L1, PPA1, AQP3, NDUFB5, BNIP3, SATB1, EIF4B, TMEM63A, RTRAF, PRF1, DUSP1, PAXX, TYROBP, JUN, GAPDH, FBL, OXA1L, NOL11, MRFAP1, CALM3, GADD45B, NOP53, SLA, NACA, CSDE1, S100A4, SEC61B, CD48, ID2, PLEKHB1, PSMB9, PABPC1, SESN3, TKT, COMMD1, IGBP1, UBE2F, RBMX2, HLA-DRA, XRCC5, STN1, ATP5PB, CSGALNACT1, ITM2B, TXNIP, ABO, SPG21, HDDC2, EIF3E, HNRNPM, HSPD1, FOXP1, POLR2C, NKG7, MKRN1, PARP8

Column: NIHMS1537678-supplement-1537678_SuppTables1_6.xlsx-Supplementary_Table_6a-Supplementary_Table_6a_Top_500_Differentially_Expressed_Genes_in_T_cells_from_Symptomatic_Patients
Caption: analyses from a total of 46 prospectively enrolled patients undergoing carotid endarterectomy (Extended Fig.1a-c, **Supplementary Table 1a**)
Genes (455): CELF1, NDUFS7, HERPUD1, DNAJA1, TUBA1B, ROMO1, CD53, SLC25A45, ETF1, HTATSF1, NSUN5, FGFBP2, DIP2A, BRI3, ANXA2R, MT1E, RBM39, HSPB1, ZFAND5, STMN3, DDIT4, TSTD1, ZFP36L2, GZMH, IRS2, ACTB, CCNH, MED21, GPSM3, EDF1, GTPBP1, DUSP1, PRMT2, CYCS, RAC2, SRSF3, CHMP1B, RBFOX3, DCK, DYNLT1, DDX3X, TCP1, SLFN12L, TUFM, RACK1, HNRNPA0, NDUFS5, LRIF1, EVL, KLRF1, ADH5, S100A9, PET100, TSC22D3, GPBP1, XCL1, HNRNPA1, EIF5A, CCSER2, MYO1F, HSPA1B, ANK3, RGCC, CREM, BHLHE40, REL, KCNN1, SYTL3, NDUFS8, HLA-DMB, TNF, CCL4, CST3, ANXA7, HSPH1, HCST, ATP5F1E, SFPQ, EIF1, MYL12B, DDX3Y, TRAF3IP3, BTG3, ODF2L, BROX, NUCLEOLIN, MATK, PTGER4, ANKRD28, SELENOT, GPR183, BIRC2, PPDPF, SRSF1, BTF3, FAS, NR4A1, RSRP1, ESD, ANP32E, METTL2B, SNX22, TMIGD2, FTH1, ZBTB38, NFKBIZ, NFKBIA, LEF1, P4HB, SBDS, MAP1LC3B, PER1, SPTY2D1, GIMAP7, BCL6, IFNG, ZMYND8, AKIRIN2, FAM89B, RNF145, HLA-DRA, TSC22D2, EIF4A2, CD55, POLR2L, UPF3B, TZMP1, YPEL1, PILRB, NFE2L2, CD69, NQO2, LYAR, ID3, RAP1B, ITGB1, NDUFA13, PHACTR4, PSMA2, RORA, DNAJB9, TONSL, AAK1, ZNF276, LIMD2, BIRC3, FCER1G, SOCS3, SUN2, AKR1A1, MT2A, ARHGAP15, SPTLC1, SPP1, NDUFA1, CCT3, LYST, GZMA, ALDOA, SRP9, PGLS, CYBA, MPHOSPH8, SCAI, FOS, RGS1, DUSP4, LSM3, NDUFA7, PPP1R15A, FKBP2, CST7, BCL7B, FTL, ID2, RNPEPL1, ACTG1, YPEL3, CHST12, CTSW, HSPD1, DNAJB1, NUCB2, DYNC1I2, JUND, CSRNP1, SIGIRR, NPM1, SH3YL1, AMD1, CD83, C9orf78, C1orf162, WDR45B, NEMF, ZFP36, CXCL14, SLC9D1, PHF3, MYADM, PIP4K2A, TUBB2A, CC2D2A, ZFP36L1, BCL2A1, SMNDC1, VPS28, ICOS, RTCA, NDUFA3, CLK1, HBB, CPNE2, UBL3, HSPA8, JUNB, HNRNPDL, SRSF7, PPP1CA, TYROBP, ZC3H12A, TXNIP, CCL3, MGAT4A, TOB1, OGA, GADD45A, LUC7L3, NOP53, GREM1, RIC3, CD47, SPON2, YPEL5, DDX17, USP8, CD74, SAMD3, CDK11B, YIPF4, DUSP10, ERAP2, FMNL1, NR4A3, NAMPT, DNAJB6, KPNA2, TRA2B, IRF1, TAGAP, BRD2, KLRB1, TLE4, IL2RB, HLA-C, CCND3, HSPA5, ING3, PTP4A1, FOXN2, CD99, RLF, SRGN, TRAPPC4, PTGDR, ARID5B, TTC14, PMAIP1, GIMAP1, NT5C, COLEC12, DDX24, SERTAD1, FAM53C, CORO1A, C1orf52, GBP4, CXCR4, GMFG, DDX5, HSPA4L, PCSK7, POLR2J3, TIGIT, CDKN1A, MT1X, NCOR2, GZMB, ID1, P3H1, PTPRC, RNF139, IER2, TLE5, NIBAN1, SUPT3H, CXCR3, SLC2A3, GOLT1B, CDK11A, BNIP3, FDX1, TENT5C, JUN, FOXP1, GZMK, GSTP1, MIDN, NR4A2, PIM2, MTHFD2, PHLDA1, ZAP70, SH3BGRL3, CCDC167, HLA-DRB5, ABHD17A, INTS6, EIF3A, PPP2R1A, GRK6, HSP90AA1, NFKBID, CD3G, PNRC1, CYTIP, DDIT3, SELENOK, HSP90AB1, MTERF4, STAT6, CRIP1, EMP3, ARL6IP1, GYPC, ARF6, MCL1, CEBPZ, B2M, LMNA, KTN1, IFRD1, HLA-B, HSPA1A, SOCS1, AREG, DUSP2, NDFIP1, TRIM56, MGP, HYPK, ZBTB16, SRRM2, NBEAL1, CD63, ANKRD11, CHURC1, DENND2D, ACAP1, TXNDC17, SLA, DEDD2, PRDM1, GNLY, ETS1, OLA1, PLEC, TBPL1, CD27, METTL15, ATP5F1D, ATP5ME, GRAMD1A, FXYD5, ZNF331, THEM4, UGP2, CD3E, NDUFB1, ATF3, FLNA, RGS2, RFC1, SH3BP1, CKS2, ATP5MK, CYSLTR1, HLA-DPA1, CD6, TIPIN, PHTF1, PFN1, CD40LG, GADD45B, TMA7, LMOD3, GPM6A, EGR1, CD7, RRS1, PSMB9, RNF19A, PSMB1, TMC6, NHLRC3, NCR3, HEXIM1, MSL2, S100A10, AKR1B1, REEP3, CCL4L2, PSMA7, PURA, H3-3A, RAB2A, TMF1, G3BP2, JMJD6, APOBEC3G, INSIG1, POLR2E, TSPYL2, XRRA1, HSPE1, PNISR, TOB2, RAB3B, KLF6, UQCR11, KDM6B, TNFAIP3, SMDT1, NUP210, TUBA1C, FOSB, TUBB4B, N4BP2L2, BTG2, ELF1, DYNLL1, OSTF1, CELF2, CITED2, SAMSN1, MICOS10, SSR4, LYZ, ARL6IP6, HSPA6, BLOC1S2, NDUFB11, S100A8, MAF, COQ10B

Column: NIHMS1537678-supplement-1537678_SuppTables1_6.xlsx-Supplementary_Table_6b-Supplementary_Table_6b_Top_500_Differentially_Expressed_Genes_in_CD8_T_cells_from_Symptomatic_Patients
Caption: analyses from a total of 46 prospectively enrolled patients undergoing carotid endarterectomy (Extended Fig.1a-c, **Supplementary Table 1a**)
Genes (461): FAM76B, REL, ZNF331, GTPBP1, ESD, SOCS1, HLA-DRB5, CDKN1A, GYPC, ING3, TCP1, FOXP1, LRIF1, DUSP1, JUNB, GALT, FOSB, TPT1, RBM39, INSIG1, RASGEF1B, ASXL1, CKS2, CHMP1B, SLC2A3, TIGIT, DYNLL1, AMD1, GBP5, PMAIP1, SAMSN1, CD47, GPR171, NDUFA7, GSTP1, LUC7L3, EIF3A, TYROBP, HYCC2, C1GALT1, CUTA, MIER1, PABPC1, RNASEK, DNAJA1, CST7, KIAA0040, CXCL14, TUBB2A, PSMA7, PCMTD1, HSPB1, TTC14, HSPA5, H2AX, HSPE1, TRA2B, SPON2, CC2D2A, RBM7, IFNG, CD40LG, DDIT4, GFOD1, ANXA7, MIDN, SMC5, SSR2, DDX3X, EEF1AKMT2, PTPRE, HSPA8, FXYD5, HLA-A, CCSER2, NMT2, AFTPH, RGCC, ARID5A, ZFP36L2, ANKRD11, DNAJB9, VPS36, YPEL5, H3-3A, TUBA1C, ZMYND8, TBX21, NAPRT, TUBA1B, IFRD1, TMEM14C, PET100, EFHD2, KDELR1, KLF6, LAMTOR1, UPF3B, CD55, RAP1B, GNLY, PRKCQ, SLC9D1, PCSK7, CORO1A, STAT6, USP28, RAP2C, IER2, MAP1LC3B, NCOR2, ZFP36, CEBPZ, NR4A2, ZBP1, SUPT3H, APOBEC3G, HSP90AB1, PPP1CA, FTL, BHLHE40, GZMA, DRAP1, GPBP1, JUN, SLC38A2, GIMAP7, CDK11A, TZMP1, ARF6, PECAM1, PIBF1, ANK3, DUSP4, ATP5IF1, HYPK, ID2, CRIP1, TSTD1, SSR4, TBPL1, GABARAPL1, UBL3, UQCR11, DNAJA2, TONSL, TIPIN, CLK1, GPN3, NDUFA13, LRRC69, KLRB1, NFKBIZ, TSC22D3, SPTY2D1, STRN3, DUSP10, SAMD3, BRD2, TUBB4B, CXCR3, PHTF1, TSPAN5, PRDX3, SMDT1, MPHOSPH8, DDIT3, SOCS3, IFI44, S100A9, HBB, GZMH, VPS25, SERTAD1, NUCB2, ENOSF1, MAPRE1, ANP32E, IRF1, ACTB, ZFP36L1, AAK1, RNF145, GADD45B, GZMK, NHLRC3, CAMLG, SH3BGRL3, FRMD4B, MCL1, HLA-DRB1, HNRNPDL, MOSPD3, XRRA1, MED28, DPM3, ROMO1, POLR2A, MGAT4A, GGNBP2, YWHAQ, HCST, CSKMT, ARID5B, NFKBID, ZNF644, SELENOS, TSPYL2, HMGCS1, CD83, BTF3, TXNIP, JCHAIN, KLRD1, CELF1, RBFOX3, CPNE2, PNRC1, MED13L, ALDOA, CITED2, HSPA1B, BTG2, PNISR, TBC1D10A, NSUN6, HELB, P4HB, PSMB1, CXCR4, TTC39C, TENT5C, NIBAN1, NPC2, SMIM14, CDK11B, S100A8, ITGB1, TANK, XRCC6, DDX24, CCNH, MAF, PSMA2, CD74, ADRB2, MT2A, NUCLEOLIN, PIP4K2A, IFI6, KPNA2, LDLRAP1, DNAJB1, ATF3, EGR1, KCNN1, CBX3, RACK1, ZFP14, EDF1, EIF1, CNOT9, ZBTB38, TOB1, CREM, OGA, NDUFA8, TRMO, CD2, PURA, SLC39A7, SLC52A2, PHACTR4, KXD1, DAP, IFITM2, CCL4, TLE4, IKZF1, BPTF, NDUFB1, NEMF, PILRB, CCL4L2, FGFBP2, NANS, BCL2A1, P3H1, NSUN5, LAIR2, ERAP2, HLA-DPA1, HSPH1, GREM1, VMP1, RGS2, HSP90AA1, COPS3, HLA-B, KTN1, B2M, RAC2, ETS1, ACTG1, ARL6IP1, CST3, NDUFA1, ETF1, ZC3H12A, HERPUD1, JKAMP, CD3G, POLE4, ATOSA, COPA, GADD45A, PCBP1, MYADM, NOP58, RSRP1, MT1E, HSPA6, GZMB, ERLEC1, NBR1, PCM1, S100A4, CSRNP1, OSTF1, CD69, TMSB4X, HEXIM1, BCL6, ANKRD28, AKIRIN2, TARS3, PARP8, AREG, ZNF394, CCL5, TNF, PPP1R15A, CYTH1, NDUFA3, LIMD2, FCER1G, HLA-C, NDUFS6, NPC1, USP8, RGS1, CD160, FKBP2, ATP5ME, ERCC5, DYNLT1, LYST, HSPA4L, CD7, OTULIN, PHF3, DNM1L, PTPRC, CCT3, HSPA1A, DNAJB6, ZBTB16, UBE2S, EIF3B, IFITM1, STARD7, RIT1, TOP1, PATL2, CYBA, C1orf52, MAP1LC3B2, SLC1A5, PTGDR, H4C3, LYAR, CISD3, CSTB, ARRB2, THEM4, NR4A3, TSPAN14, HSD17B7, AEBP2, CCND3, CD3E, PIM3, METTL2B, SRSF3, NFKBIA, PSMA1, PARK7, DYNC1I2, FAS, XAF1, BROX, XCL2, OLA1, BCL2, PTGER4, SRSF7, PLEC, NPIPB5, ATM, GADD45G, CHURC1, INTS6, TAF1A, CHRNB1, LGALS1, COQ10B, ARPC5L, CTSW, UTS2, BOLA3, UBB, ISG20, ANXA2R, ATP5F1E, ACO2, MYO1F, NCOA7, LYZ, CIAO2A, EIF1AY, NR4A1, ZNF75A, UGP2, MOCS2, NDUFS8, REEP3, BIRC3, CCL3, NKG7, HNRNPA1, MT1X, DUSP2, PHTF2, RTCA, CD27, MGP, BBC3, CCR7, APOBEC3H, ARL6IP6, PLCG2, RFC1, MRI1, ARL1, FKBP8, EEF1A1, JARID2, CD6, FOS, TNFAIP3, POLR2E

Column: NIHMS1537678-supplement-1537678_SuppTables1_6.xlsx-Supplementary_Table_6c-Supplementary_Table_6c_Top_500_Differentially_Expressed_Genes_in_CD4_T_cells_from_Symptomatic_Patients
Caption: analyses from a total of 46 prospectively enrolled patients undergoing carotid endarterectomy (Extended Fig.1a-c, **Supplementary Table 1a**)
Genes (465): CEBPB, CHMP1B, FBL, CYB5A, PMAIP1, DUSP10, NBEAL1, CFAP68, NMD3, NFKBIA, UFM1, UNC13D, TES, UBN1, PPP1CB, NPAT, BIRC3, RAP1B, SYF2, ID3, BNIP3, KMT2E, TMSB4X, TAF12, ENO1, FYN, RASAL3, CCL20, MT2A, ATF3, HSPA6, GPSM3, UQCRB, CCT8, PSMA2, GPM6B, CCL5, ID1, NFKBIZ, SOCS3, FOXN2, S100A8, ARL6IP6, SIGIRR, NDUFA3, CST7, HNRNPH2, TRA2B, NOP53, HSPA4L, UBE2B, ALDOA, DDIT4, TENT5C, CAPZB, CAPN7, NOL11, MOB4, SRSF1, HLA-DRA, LCK, HTATSF1, UBE2G1, DDX24, RAB5IF, HERPUD1, FCF1, FN1, EMP3, RBMS1, NKG7, MYL12B, MGP, CASP1, KCMF1, BCL6, SPEN, KLF6, MYC, RUNX3, SLF1, NDUFS5, KNOP1, RNF145, C1orf162, XPC, HDIP1, MGAT4A, SRSF3, ETS1, CDK17, CNOT6L, FAS, HCST, PSMD8, CDK5RAP2, SARAF, GBP4, TAPBP, B2M, SNRPN, BEX4, TNF, SCML1, BHLHE40, CHD7, SLMAP, HNRNPA0, MAF, HSP90AA1, CHD2, SLC9D1, ADH5, CD83, RAB3B, HLA-C, DHX15, PSMC6, PPP1CA, AKR1B1, YPEL5, PTP4A1, EIF2S3, NKTR, NAMPT, SCNM1, RNPS1, NR4A2, KLF9, ZBTB16, NCOR2, CTSW, GMPS, IL32, ZC3H12D, ZMYND8, ATF7IP, ZBED11, PRKCH, SLC2A14, RGCC, MED17, ZCCHC7, BRD2, NFE2L2, ARHGAP15, ATOSA, RBM6, CDKN1A, CCL4, INTS6, ARHGDIB, CYSLTR1, OSTC, GREM1, EEF1B2, G3BP2, IRF1, TTC14, GPBP1, IFNG, MAFF, ATP5F1D, ZFP36L2, ZAP70, PDE3B, SUPT16H, SLC2A3, YWHAB, TAF11, FOS, PFN1, ICOS, HSPB1, OAT, EIF5A, TRA2A, DNAJB1, VPS53, TGIF1, CCDC107, CLINT1, SBDS, LYZ, ACTG1, GPR183, CAPG, NDUFB7, NDUFA1, FDX1, TTLL7, MT1X, ETFA, TMEM138, UQCR11, OS9, EPSTI1, CASP8, H3-3A, FOXN3, SP3, CORO1B, RAC2, GAPDH, RPP38, TUFM, SPP1, ANAPC13, CSRNP1, SMCHD1, MTERF4, TMEM116, GZMH, CABIN1, PITPNC1, CD55, TXNDC9, ZC3HAV1, SAMSN1, C9orf78, ATXN7L3B, ERCC4, LMOD3, BCL11B, CBLB, PPP1R15A, CCT7, CD52, SH3BGRL3, JUN, CHIC2, FAM204A, CFL1, MKNK2, DUSP1, ZNF562, NDUFB1, LUC7L2, DHX36, BLOC1S2, GMFG, STK38, RAB2A, CKS2, ADAM10, ACTB, CCSER2, BTG2, KDSR, MICOS10, TBPL1, DGKA, CREM, NDUFA11, JUND, IRS2, NOM1, LEMD2, CDK11B, MOB1A, DDX5, PNRC1, CSGALNACT1, ERV3-1, PSMB9, CXCR4, TSPO, FBXO21, TOMM7, RBFOX3, ILK, DUSP2, TZMP1, TSC22D2, CHD1, NPM1, CWF19L2, ZFAND5, NFAM1, SSNA1, SLFN12L, PPIB, PPDPF, EXOC1, MGRN1, TGS1, ASNSD1, HSPH1, TNFAIP3, HSPA1B, ARPC2, H3-3B, NEK7, EGR1, JUNB, CEP290, XRRA1, SKP1, NDUFA13, HSP90AB1, LSM3, IER2, MTHFD2, HLA-DRB5, UBE3A, CCDC137, DDIT3, MED21, PIK3C2A, CCDC88C, RGS1, CRIP1, CEBPZ, SDCBP, BCL7B, ZFP36, KPNA2, CARHSP1, RNF19A, H2AZ1, GADD45B, ZNF331, DNAJA1, UBE2S, MAP3K1, DPP7, NDUFS8, SKIL, CEMIP2, STMN3, PCSK7, OXNAD1, SF3B2, NDFIP1, S100A9, HSPE1, PTGER4, AEBP2, CSDE1, MLX, CD69, MYL12A, ATP5F1E, MYADM, ZC3H12A, HSPA8, CCDC59, RGS2, CD3G, GNA13, PRDX1, NACA2, CERK, RFX3, CLK1, PRMT2, ZNF821, PABIR1, AREG, GFM1, ITCH, BIRC2, TXNIP, ALOX5AP, SRGN, HSBP1L1, SYTL3, FOSB, RBM39, ELF1, CDK11A, FOXP1, NQO2, NAP1L1, KDM6B, RIC3, YWHAE, MNAT1, KCNN1, ADAM8, LYPLA2, GTF2B, RLF, PAFAH1B2, SERTAD1, YJU2B, S100A6, CCDC167, PIM2, FBLN5, SCAI, TSPYL1, CCL4L2, SH3YL1, PRDX5, PIP4K2A, NFATC1, SRSF5, TMA7, S100A11, DDX3Y, NDUFB11, SELENOK, CYBA, RNF139, EIF1, DNAJB14, KAT8, USP11, BRD9, CSNK2B, GIMAP7, MGAT2, SNRPD2, THUMPD3, NR4A1, WDR45B, D2HGDH, CORO1A, MYL6, TSC22D3, KLF2, CCNH, KRABD5, PSMB2, ATP5ME, ATG14, HSPA1A, APOBEC3G, SC5D, C1orf52, CDKN1B, NFKBID, PTPRC, KLRD1, RB1, HNRNPA1, TOB1, USP1, MSL2, IGFBP7, DUSP4, MT1E, BLOC1S6, DCP2, COX4I1, NEDD9, IFRD1, SNX9, CHMP4A, DEDD2, HNRNPDL, RALA, MRFAP1, S100A4, DHRS3, GOLT1B, EVL, FAM177A1, ARPC5, MAP1LC3B2, PET100, ATP1A1, EIF4A2, UCP2

Column: NIHMS1537678-supplement-1537678_SuppTables1_6.xlsx-Supplementary_Table_6d-Supplementary_Table_6d_Top_500_Differentially_Expressed_Genes_in_Macrophages_from_Symptomatic_Patients
Caption: analyses from a total of 46 prospectively enrolled patients undergoing carotid endarterectomy (Extended Fig.1a-c, **Supplementary Table 1a**)
Genes (471): CST7, ANKRD10, SLC6A6, OSER1, COTL1, MYL12A, MXD1, TXN, PLAC8, CD3G, ZNF281, ZFP36, FAU, CLEC12A, PLAUR, RHOG, GBP2, MARCKS, MT2A, TLR2, DSTN, PPP2CA, ZNF331, NAF1, ACAP1, CORO1A, ZFHX3, UQCR11, PKM, EEF1D, NDUFA7, ANKRD28, TMEM176B, SYF2, EGR1, IRF2BP2, LTC4S, SOD2, JUND, MYADM, ICAM1, CD74, HNRNPL, FLNB, EFHD2, CCL3L3, PNISR, CAVIN1, RILPL2, HLA-F, FBP1, PPP1R15B, PNRC1, PHLDA2, TRAF3IP3, WDR43, JUN, CD3D, SMIM3, STX11, MMP14, NR4A3, PSMB9, TNFSF13B, GZMM, IFI30, KLF6, GADD45A, PTX3, KLRG1, CST3, HCST, CD7, NKG7, VIM, MAPKAPK2, CH25H, CD99, USP15, ARL5B, HES1, TALDO1, GSN, IRF1, ABHD5, STING1, TMEM107, RETN, SSB, BEST1, COX17, KTN1, JUNB, FCGR2B, CTSH, CALR, TXNIP, FCN1, EVL, PGLS, HSPA1B, FOSL2, PTGS2, ITGAM, CTSK, DUSP10, FOXO3, ARL4A, PPA1, ATP5ME, S100A4, G0S2, CSRNP1, KCNK6, ADD3, JAML, PELI1, MSR1, C5AR1, CDKN1C, KLF4, GTF3A, GPR183, THAP2, NFKB1, LYL1, ADIRF, EEF1B2, TSTD1, JPT1, EMP1, CXCL5, CHURC1, MMP19, PPIF, DNAJB6, S100A6, ECM1, REL, GPX3, S100A9, ALOX5AP, CAT, SRGAP2C, LMNA, VMO1, UQCC5, CMTM7, CD2, LGALS2, OSTC, HSD17B12, CLEC10A, PPP1R15A, RAP1B, ALCAM, ATP1A1, MICOS10, ACSL3, PLK3, CCL4L2, DUSP2, BCL2A1, SSR2, CD48, OAT, METTL15, MGP, CDKN1A, SKP1, ARHGDIB, SGK1, JMJD6, CDK11A, HSPH1, DUSP1, INSIG1, SCNN1A, PTK2B, NRIP1, CCL3, BRCA2, NDUFA3, INF2, PLEC, HLA-DRA, COMMD6, PDE4DIP, ANXA6, NOP10, EIF3F, GCLM, GOLIM4, RAC2, ITGA5, KRT10, IL1RN, TBC1D10C, AZI2, AIF1, JAK1, MIDN, PAFAH1B2, ARL8A, RND3, ANPEP, HTRA1, S100A10, HLA-E, NAGK, PLAAT4, SDHAF2, NFKBIZ, RGS2, MT1X, GREM1, UCP2, CEBPZ, ABL2, HLA-DMB, RBFOX3, EMILIN2, MS4A6A, PRMT2, IFRD1, SPP1, NDUFB1, EDF1, SOX4, NCOR2, PIK3IP1, CD55, CCL4, IER3, CRIP2, GK, UBB, TCN2, PRDX2, NRP1, BCL6, PLEKHB2, CD3E, NOSIP, ADAM17, VAMP8, NLRP3, LST1, DNTTIP2, KCNN1, FOS, CCNL1, ABI3, GIMAP4, LY86, HEXIM1, SLC38A2, PPDPF, TOMM7, ELL2, IL1B, JAK3, SLC16A10, FOXP1, MPC2, LSP1, CCL5, SAMHD1, CXCL1, APP, TNF, HPCAL1, SIPA1L1, THBS1, ATP6AP2, VAPA, TNFAIP3, STAT3, FN1, NFKBID, GLIPR1, LCMT2, CHST12, BST1, COMT, SRGAP2B, CKS2, INSR, ATF3, A2M, TUBB6, SRGAP1, EIF4E, STXBP2, PSMA2, NDUFA13, SOCS3, PABPC1, MCL1, CD83, CYCS, TPM4, ADGRE5, YWHAH, ACP5, UBL4A, MIDEAS, PSMB1, GABARAP, CAVIN3, PET100, IFITM2, VAMP5, DNAJB1, PDLIM1, CTSZ, EREG, ITM2A, YWHAB, SNX9, JMJD1C, SLC2A3, RCAN1, SELENOM, CASP1, KLRB1, OSM, TRA2B, HLA-DPA1, NAIP, SELENOK, E2F3, VSIG4, IL7R, CYSTM1, RGS1, PIM3, YWHAQ, GPSM3, C1QC, NAMPT, HLA-DRB5, APRT, PDE4B, GIMAP1, TIMP2, BTF3, MNDA, GZMA, TREM2, CCL13, CPVL, ADAM9, THBD, CD151, SLC43A3, TPPP3, ANXA1, CXCL3, GSTK1, CXCL8, PPIA, EMP3, LRRFIP1, CRIP1, EIF4A3, ACTG1, RNF145, CXCL2, TUBA4A, UBA52, FOSB, MGST3, LEPROTL1, DNAAF1, RASGEF1B, PTPRE, MAP2K3, RACK1, TLE5, ERAP2, PHLDA1, IL10, LPL, OCIAD2, FGL2, TREM1, CLK1, LCK, METAP2, SLC3A2, MIF, GIMAP7, GMFG, HLA-C, RGCC, GZMK, PTMS, NFE2L2, LYZ, CNN2, DNAJA1, HOPX, ZBTB16, PNP, CDK11B, ELP5, MAFF, OLR1, BHLHE40, PPIB, EIF3K, NR4A1, TSC22D1, CYTH2, CCL20, RHOB, KDM6B, IFNGR2, KLF9, BTG2, MT1E, HLA-DPB1, LIMD2, SMDT1, CEBPB, PRSS23, CTSC, ELOC, LAPTM4A, SAMSN1, ANXA2, TNFAIP6, ANKH, MYO9B, HINT1, IL32, SDC2, AP1S1, TGIF1, ZFAND5, SERPINF1, NR4A2, ATP2B1, LTB, C1orf162, ZC3H12A, IGFBP6, RABGGTB, HBEGF, CHMP1B, SPAG9, SDC4, TAGLN2, MT1F, CD9, TSC22D4, MTHFS, BCL3, NFKBIA, CALHM6, TMEM176A, CYBA, OTUD1, ALYREF, ATP6AP1, KIF1B, AREG, PSME2, LAMTOR1, PPP2R5C
